Paper: PMC9593240
Gene lists read by software from the paper's tables and supplementary files (Rummagene). Names were converted to human gene symbols, whatever the organism studied; row order is not kept.

Column: main.nxml--Protein_Name
Caption: 28 proteins that selectively co-precipitated or were highly enriched in TM7SF3- immunoprecipitates were found (**Table 1**)  Proteins selectively immunoprecipitated by TM7SF3 antibodiesDHX15HP1BP3CLTCXRCC5SHKBP1DDX21KCTD3RSL1D1XRCC6NCLLMNAMTPAPHNRNPKPABPC1ATAD3ARPL4LARP7CCDC86HNRNPUHNRNPLNCOA5PABPC4GNL3PTCD1DDX18RBM14LARP1ATXN1L
Genes (28): ATAD3A, ATXN1L, CCDC86, CLTC, DDX18, DDX21, DHX15, GNL3, HNRNPK, HNRNPL, HNRNPU, HP1BP3, KCTD3, LARP1, LARP7, LMNA, MTPAP, NCOA5, NUCLEOLIN, PABPC1, PABPC4, PTCD1, RBM14, RPL4, RSL1D1, SHKBP1, XRCC5, XRCC6

Column: mmc4.xlsx-Gene_Set-Unnamed_0
Caption: out of 120 genes and telomere stress induced senescence (15 out of 80 genes) (**Table S7**)  Table S7. Results of Gene ontology analysis (Function and Component Domains etc.) for genes upregulated on silencing TM7SF3 in U2-OS cells, related to Figure 4Data lists of the biological processes involved is detailed in this Excel file
Genes (559): ABCA8, ABCB5, ABCD2, ACOT1, ACSBG1, ACSF2, ADAM28, ADAMTS10, ADAMTS6, ADGRG6, ADIPOR1, ADRA1B, ADRA2A, AFF3, AGO4, AGTPBP1, AJUBA, AKAP5, AKR1C1, ALDH1L2, ALDH3B1, ALPP, AMOT, ANGPT1, ANGPT2, ANGPT4, ANK1, ANK3, ANKEF1, ANKRD1, ANKRD33B, ANKRD34A, ANO2, ANO8, ANO9, AP1M2, AP2A1, APOLD1, ARHGAP28, ARHGDIB, ARL14, ASB9, ATF7IP2, ATOH8, B3GALT1, BACE1, BCHE, BCL11A, BEST3, BICDL1, BIRC3, BLTP3A, BMP3, BMX, BTG4, C11orf86, C12orf60, C16orf96, C1GALT1C1L, C5AR2, C7, C8orf34, CALB1, CALY, CARMIL3, CASS4, CCDC102B, CCDC184, CCDC85A, CCDC92B, CCM2L, CCN1, CCN2, CCNA1, CCNJ, CCR10, CCR4, CD180, CD1D, CD69, CDC14A, CDH8, CDHR3, CDK5R2, CELF3, CES3, CFAP70, CFAP77, CFAP95, CFH, CGN, CGREF1, CHAC1, CHRNB1, CHST12, CITED2, CKB, CLSTN2, CLVS2, CMKLR2, CNTFR, CNTN6, CNTNAP1, CNTNAP5, COL14A1, COL20A1, COL24A1, COL26A1, COL3A1, COLEC10, CP, CPA5, CPEB3, CPHXL, CPLX1, CRB2, CRIM1, CRISPLD1, CRLF2, CRYAB, CSDC2, CSPG5, CSRNP3, CTNNA3, CTPS1, CTXN1, CXXC4, CYP4F12, DACH1, DBNDD1, DCN, DDAH1, DEFB115, DENND1C, DENND3, DEPTOR, DGKB, DGKG, DHRS2, DIPK1A, DIXDC1, DKK1, DLG2, DLGAP3, DMD, DNAAF8, DNAH12, DNAH3, DNAH5, DNAH9, DNAJC12, DNM3, DOC2A, DOCK2, DPY19L2, DUSP1, EDN1, EFNA1, EFNA3, EFR3B, EHF, EID3, ELAPOR1, ELFN2, ENAM, ENHO, ENPP2, ENTREP2, EPDR1, EPHA10, EPHA4, EPHA7, EPHA8, ERBB4, ETV7, EXPH5, EXT1, FAM171A2, FAM178B, FAM184A, FAM234B, FAM9B, FAT3, FAT4, FCRLB, FER1L6, FGF21, FGF9, FGFBP3, FIGN, FIGNL2, FILIP1, FJX1, FLNB, FLRT3, FLT1, FNBP1, FOLR1, FOXP2, FRG2C, FST, FSTL5, FUT1, GAB2, GABRG1, GABRR1, GBP5, GDF9, GDPD5, GFRA3, GLIPR1L1, GLP2R, GMIP, GNG11, GNL3L, GPC2, GPR45, GPSM3, GREB1L, GRIN2B, GSG1, H1-2, H1-4, H2AC11, H2AC6, H2BC11, H2BC12, H2BC21, H2BC5, H3C1, H3C2, H3C4, H4C16, H4C2, H4C5, H4C9, HECW1, HFE, HFM1, HKDC1, HMGCS1, HOXB8, HRCT1, HYAL3, IFI27, IFIT1, IFIT2, IGF2BP1, IGSF10, IKZF2, IL2RG, INHBE, INSL4, ISG15, JAKMIP2, JMY, JPH2, KCNA1, KCNA2, KCNC1, KCND3, KCNH2, KCNH7, KCNIP1, KCNJ8, KCNK3, KDM1A, KDM4E, KDM4F, KHDC1L, KHDRBS2, KIAA0319, KISS1, KLF4, KLHDC8B, KLK10, KLRC2, KLRC3, KPTN, KREMEN2, KRT7, KRT8, KRTAP2-3, KRTAP3-1, KSR2, LEUTX, LHX1, LIMCH1, LIMS2, LIN28B, LMTK3, LPAR5, LRRC4C, LRRC7, LRRC71, LRRC8D, LRRTM3, LRRTM4, LTB, MADCAM1, MAFK, MAP2, MAPK15, MARCHF10, MARCHF4, MATN2, MBD3L2, MDGA2, MFAP5, MISP, MLIP, MMP12, MMP24, MMP9, MOB3B, MPP4, MRS2, MTARC1, MYH2, MYO7B, MYPN, NBEAL1, NBEAL2, NCAN, NCEH1, NCR3LG1, NDST4, NEBL, NEK10, NEK11, NFIA, NKAIN1, NLRP3, NNMT, NOCT, NOS2, NOTCH3, NOX4, NPAS3, NPPB, NR4A3, NRG4, NTN3, NTRK1, NUAK2, NWD1, NXPH2, NYAP1, OLFM2, OLR1, OPRL1, OR2W3, OTOGL, PADI1, PALM3, PALMD, PARD6B, PCDH15, PCDH9, PCDHA12, PCED1B, PCLO, PDE10A, PEG10, PIK3C2B, PILRA, PIWIL1, PLAC8, PLCB2, PLEKHA7, PLK5, PLPP3, PNPLA3, POMK, PPP1R12B, PPP1R1A, PPP1R3C, PRAMEF1, PRAMEF11, PRAMEF12, PRAMEF13, PRAMEF14, PRAMEF2, PRAMEF20, PRAMEF27, PRAMEF8, PRAMEF9, PRDM12, PRKCE, PRRT4, PRSS8, PRUNE2, PSAPL1, PTF1A, PTPN13, PTPRR, PTX3, PURG, RAB26, RAB39B, RAB3A, RADIL, RASGEF1A, RASGRP1, RASGRP2, RASGRP4, RASL10B, RASSF9, RBM15, RBM24, RCAN1, REL, RFK, RFPL2, RFPL4A, RFPL4AL1, RFPL4B, RGS14, RGS20, RGS7, RHPN2, RIMKLB, RIMS2, RIMS4, RPL3L, RRM2, SAA1, SAXO2, SCEL, SDC2, SEC14L5, SELE, SEMA3D, SEMA3E, SEMA3G, SEZ6L, SFMBT2, SGTB, SH2D3A, SH2D3C, SHOC1, SKAP1, SLC10A4, SLC34A2, SLC6A11, SLC6A9, SLC8A1, SLCO2B1, SLFNL1, SLIT1, SLPI, SMIM45, SMPDL3B, SOWAHD, SP140, SPANXB1, SPOCK3, SPX, SSU72L1, SSU72L2, SSU72L6, ST6GALNAC1, ST8SIA1, STEAP4, STK31, STXBP6, SULT1A1, SULT4A1, SUSD2, SYBU, SYDE2, SYNC, SYNPO2, SYT1, SYT5, SYTL3, TBX2, TCEA3, TEK, TERT, TET1, TGM4, THBS1, THEMIS, THSD7A, TJP3, TLE4, TLX1, TMEM130, TMEM139, TMEM145, TMEM156, TMEM255A, TMEM45B, TMEM63C, TMPRSS3, TMT1A, TNF, TNFAIP3, TNFRSF9, TNFSF18, TNNC1, TNNT2, TOGARAM2, TPRX1, TRIM43, TRIM43B, TRIM48, TRIM49, TRIM49B, TRIM49C, TRIM51, TRIM51G, TRIM58, TRIM6, TRIM64B, TRPC6, TRPM6, TSPAN2, TTC36, TTC9, TUBB2B, TUBB4A, TUFT1, TXK, TXNIP, UPK2, USP18, USP43, VCAN, VEPH1, VSTM1, WASF3, WIPF3, WNK4, WNT10A, WNT10B, XIRP2, XK, ZBTB20, ZEB2, ZFHX2, ZFP14, ZFP30, ZFP82, ZMYND10, ZNF221, ZNF404, ZNF442, ZNF490, ZNF594, ZNF610, ZNF699, ZNF705A, ZNF805, ZNF844, ZNF850, ZSCAN4, ZXDA

Column: mmc4.xlsx-Diseases-Unnamed_8
Genes (125): ADAMTS10, ADGRG6, AKR1C1, ANK1, ANK3, ANKRD1, BCHE, BCL11A, BIRC3, C7, CCN2, CDC14A, CFH, CHRNB1, CITED2, CNTNAP1, COL14A1, COL3A1, COLEC10, CP, CPLX1, CRB2, CRIM1, CRLF2, CRYAB, CTNNA3, CTPS1, DCN, DKK1, DMD, DNAH5, DNAJC12, DOCK2, DPY19L2, EDN1, ENAM, ERBB4, EXPH5, EXT1, FAT4, FGF9, FLNB, FLRT3, FLT1, FOLR1, FOXP2, FRG2C, FUT1, GDF9, GREB1L, GRIN2B, H1-4, H3C1, HFE, HFM1, IL2RG, ISG15, JPH2, KCNA1, KCNA2, KCNC1, KCND3, KCNH2, KCNJ8, KCNK3, KDM1A, KIAA0319, KISS1, KLHDC8B, KPTN, KRT8, LHX1, LIMS2, LIN28B, MFAP5, MMP9, MPP4, MYH2, MYPN, NBEAL2, NFIA, NLRP3, NOS2, NOTCH3, NR4A3, NTRK1, OLR1, OTOGL, PCDH15, PCLO, PDE10A, PEG10, POMK, PRDM12, PTF1A, RAB39B, RASGRP2, RBM15, SAA1, SEMA3D, SEMA3E, SLC34A2, SLC6A9, TEK, TERT, TLX1, TMPRSS3, TNF, TNFAIP3, TNNC1, TNNT2, TRPC6, TRPM6, TUBB2B, TUBB4A, USP18, VCAN, WNK4, WNT10A, WNT10B, XK, ZBTB20, ZEB2, ZFHX2, ZMYND10

Column: mmc5.xlsx-Gene_Set-Unnamed_0
Caption: degradation (29 out of 298 genes) and cell adhesion (42 out of 625 genes) (**Table S8**)  Table S8. Results of Gene ontology analysis (Function and Component Domains etc.) for genes downregulated on silencing TM7SF3 in U2-OS cells, related to Figure 4Data lists of the biological processes involved is detailed in this Excel file
Genes (501): A2M, A4GALT, ABCB9, ABLIM3, ACAN, ACOT11, ACP5, ADAMTS2, ADAMTS9, ADCY2, ADCY8, ADGRF4, ADGRL4, AFF2, AGBL5, AKNA, AKR1B10, ANKK1, ANO1, ANTXR2, AP4S1, APCDD1L, APOBEC3C, APOBEC3H, APOD, ARAP2, ARHGEF3, ARL4C, ARSG, ASB2, ATP8A2, AXIN2, B2M, B4GALT6, BAALC, BACE2, BCL7A, BDKRB1, BDKRB2, BEAN1, BRINP2, BTBD3, BTC, C15orf62, C1QL2, C1R, C3, C3AR1, C9orf72, CA12, CA9, CACNA1C, CACNA1G, CACNB4, CADM4, CALCRL, CAMK2D, CAMK2N1, CARNS1, CASP1, CATSPER1, CBLN4, CCDC69, CCL28, CCN4, CCND1, CCNYL1, CD109, CD200, CD34, CD44, CD82, CDH11, CDS1, CEACAM1, CEL, CEMIP, CHI3L1, CHMP3, CHRNB4, CHST1, CHSY1, CIZ1, CLCA2, CLEC7A, CLIC2, CLMP, CMKLR1, CMTM8, CNIH3, CNTN3, COL22A1, COL6A3, COL8A1, COLEC12, CORO2B, CPE, CPXM2, CRLF1, CRTAP, CRYBA4, CRYM, CSPG4, CST1, CTLA4, CTSB, CTTNBP2, CUX2, CXXC5, CYB5R2, CYGB, CYP2S1, CYRIA, CYS1, CYYR1, DCBLD2, DCC, DCDC2C, DGKI, DGKK, DHDH, DIRAS2, DIRAS3, DISP1, DMRTA1, DOK5, DOK7, DPP4, DRAM1, DRAXIN, DRD2, DUSP4, DUSP7, EBF1, ECE1, ECM1, EDEM1, EDNRA, EEIG1, EFNB1, EGR3, EGR4, ELOVL7, EMB, EMP1, EMX1, EMX2, EPAS1, EPB41L1, EPHB6, EVA1C, EVI2A, EYA2, F13A1, F8, FAM135B, FAS, FAXC, FBLIM1, FBXL7, FBXO32, FIBCD1, FN1, FOXA2, FSTL4, FZD6, GALNT2, GALNT5, GAS6, GEM, GGT5, GLT8D2, GNAI2, GOLGA7B, GPAT3, GPR137B, GPR143, GPRIN1, GRPR, GSAP, GSDMA, GSTO2, GULP1, HAS2, HAVCR2, HDAC4, HEPH, HEPHL1, HEXB, HGF, HIF3A, HLA-A, HLA-B, HLA-C, HLA-E, HLA-F, HMGA2, HMGN1, HOXC11, HPCAL1, HR, HSD17B3, HTN1, HTN3, HTRA1, HYCC1, IDS, IFI44L, IGFL4, IGFN1, IGIP, IKZF1, IL11, IL15RA, IL1R1, IL22RA1, IL24, IL36B, IL6R, ISM1, ITGB3, ITIH5, ITIH6, KCNA3, KCNF1, KCNIP3, KCNK10, KCNMA1, KDELR2, KDR, KIAA0040, KIF19, KIRREL3, KLHL41, KLK4, KRT16, KRT17, KRT23, KRT79, KRTAP3-2, L1CAM, LAMA4, LAMC2, LAMP3, LCN2, LCP1, LEF1, LFNG, LGI3, LHFPL2, LHX6, LMO2, LOXL1, LOXL2, LPP, LPXN, LRAT, LRRC10B, LRRC15, LSAMP, LSM14A, LY96, LZTS1, MAF, MAL2, MAN1A1, MAPK4, MARCO, MCTP2, MDGA1, MIEN1, MMP1, MMP3, MMP7, MOXD1, MPZ, MR1, MSX2, MT1E, MT1X, MT2A, MYBPH, NAA30, NCAM1, NCKAP5, NDRG1, NELL1, NFE2L3, NGFR, NIPAL4, NKD1, NMU, NOS1, NOTUM, NRBF2, NRIP3, NRN1, NRP1, NRP2, NTNG1, NTSR1, NUDT14, NXPH3, OCIAD2, OLAH, OPCML, OSTM1, P4HA2, PADI4, PAEP, PAM, PARD3B, PARM1, PCDHGB7, PCDHGC5, PCSK1, PDGFA, PDZD8, PERP, PGD, PIANP, PITX2, PKIB, PLA2G4C, PLA2G7, PLEK, PLPP4, PLXNA4, PLXNB3, PMEL, PMEPA1, PNLIPRP3, PODNL1, PPARGC1A, PPFIBP2, PPIB, PPM1J, PPP1R36, PRDM8, PRKAG2, PRKCB, PROCR, PROM2, PROS1, PRR9, PRRG4, PRRX1, PRSS2, PSAP, PSD4, PSG4, PSMB9, PTGFR, PTGIR, PTGS2, PTN, PTP4A1, PTP4A3, PTPN7, PTPRE, PWWP3B, PXYLP1, RAB38, RAB7B, RAG1, RAI2, RASD2, RASEF, RASGEF1B, RBPMS2, RCAN2, RFX8, RGCC, RGS17, RHBDL3, RNASE10, RNASE7, ROBO2, RORC, RRM2B, RSPO1, RTCB, S100A3, S100A6, S100A9, SAT2, SELENON, SEMA5A, SEMA7A, SERPINA1, SERPINB2, SERPINB3, SERPINB8, SERTAD1, SESTD1, SH2B3, SH3BGRL, SH3RF2, SH3TC2, SHC4, SHISA2, SIGLEC15, SLAMF7, SLC12A8, SLC14A1, SLC16A13, SLC24A3, SLC30A1, SLC30A2, SLC37A1, SLC37A2, SLC52A1, SLC6A15, SLC7A8, SLITRK2, SMAD9, SMIM3, SMOC1, SNAI1, SNAI2, SNTB1, SORCS1, SPOCD1, SPOCK1, SPTSSB, SRPX, SS18, SSPN, ST3GAL6, STEAP2, STEAP3, STIM2, STRA6, STRIP2, STX1A, SUGCT, SUMF1, SYN3, SYT11, TAFA5, TBC1D10C, TBC1D2, TBC1D5, TBX3, TCEAL8, TCN1, TG, TGFBI, TGM5, TIE1, TIMP2, TIMP3, TIPE3, TM7SF3, TMBIM4, TMC8, TMCC3, TMEM132D, TMEM176A, TMEM176B, TMEM240, TMEM255B, TMEM59L, TMEM81, TNC, TNFAIP6, TNFRSF11B, TNFRSF14, TNFRSF19, TNFRSF21, TNFSF14, TNS3, TOB1, TREM1, TRHDE, TRIB2, TRIM22, TRIM47, TRIML2, TRPV2, TRPV3, TRPV6, TSC22D1, TSLP, TSPAN7, TUBA4A, UCN2, UNC5B, UNC5D, USP3, VAT1L, VEGFC, WLS, WNT3A, WNT7B, ZBTB7A, ZDHHC22, ZMYND15, ZNF25, ZNF365, ZP1

Column: mmc5.xlsx-Diseases-Unnamed_8
Genes (149): A2M, A4GALT, ACAN, ACP5, ADAMTS2, AGBL5, ANTXR2, AP4S1, ATP8A2, AXIN2, B2M, BEAN1, C1R, C3, C9orf72, CA12, CACNA1C, CACNA1G, CACNB4, CATSPER1, CCND1, CD82, CDH11, CEL, CHI3L1, CHSY1, CIZ1, CLEC7A, CLIC2, CLMP, COL6A3, CRLF1, CRTAP, CRYBA4, CRYM, CTLA4, CTSB, DCC, DISP1, DOK7, DRD2, ECE1, ECM1, EDNRA, EFNB1, EMX2, EPAS1, EPB41L1, F13A1, F8, FAS, FN1, FZD6, GNAI2, GPR143, HDAC4, HEXB, HGF, HLA-A, HLA-B, HLA-C, HMGA2, HR, HSD17B3, HTRA1, HYCC1, IDS, IKZF1, IL6R, ITGB3, KCNMA1, KDR, KLHL41, KLK4, KRT16, KRT17, L1CAM, LAMA4, LAMC2, LFNG, LOXL1, LPP, LRAT, MAF, MCTP2, MMP1, MMP3, MPZ, MR1, MSX2, NDRG1, NIPAL4, NOS1, NTNG1, OSTM1, P4HA2, PADI4, PCSK1, PITX2, PLA2G7, PPIB, PRDM8, PRKAG2, PROS1, PRRX1, PRSS2, PSAP, RAG1, ROBO2, RORC, RRM2B, RSPO1, SELENON, SEMA5A, SEMA7A, SERPINA1, SERPINB8, SH2B3, SH3TC2, SLC14A1, SLC30A2, SLC52A1, SMAD9, SMOC1, SNAI2, SS18, STEAP3, STRA6, STX1A, SUGCT, SUMF1, SYN3, TBX3, TG, TGFBI, TGM5, TIMP3, TMC8, TMEM240, TNC, TNFRSF11B, TRPV3, TSPAN7, TUBA4A, VEGFC, WNT3A, ZMYND15, ZNF365, ZP1

Column: mmc3.xlsx-homerenrichmentsigFDR-RBP
Caption: of 1583 motifs, as opposed to 3–18 motifs enriched in the other regions tested, **Table S6**  Table S6. RNA binding protein motifs enriched around splice sites affected by siTM7SF3, related to Figure 4Enrichment by location: Overview of motif enrichment by location and effects of siTM7SF3 on usage of the adjacent splice site. The number of motifs with significant enrichment after multiple testing correction (FDR adjusted p-value <0.05; Benjamini-Hochberg) is reported for each location relative to differentially spliced regions and separately for up- or downregulation of splice site usage on knock-down of TM7SF3. Homer enrichment sigFDR: Sequence motifs showing significant enrichment around splice sites affected by siTM7SF3 compared to the background set (cf. STAR Methods). The percent of test and background sequences containing the motif, the location relative to the splice site, the effect of siTM7SF3 on splicing behavior, the motif database used and the RNA binding protein predicted to bind the motif are reported
Genes (42): CPEB4, DNAAF2, EMG1, GTF3A, HNRNPA1, HNRNPA2B1, HNRNPC, HNRNPDL, HNRNPF, HNRNPH1, HNRNPH2, HNRNPH3, HNRNPM, KHSRP, MBNL1, NONO, NOVA1, PABPC1, PCBP1, PCBP2, PTBP1, PTBP2, PUM1, QKI, SF1, SFPQ, SNRPA, SRP19, SRP54, SRP68, SRSF1, SRSF10, SRSF11, SRSF2, SRSF5, SRSF7, SRSF9, TARDBP, TLR3, TRA2B, TUT1, YBX1
